Gene lists read by software from the paper's tables and supplementary files (Rummagene). Names were converted to human gene symbols, whatever the organism studied; row order is not kept.

Genes (5): IL6, IL10, IL17A, IL2, IL4
Column: DataSheet1.docx-1-Table_S2_Cytokine_level

Paper: PMC11839615
